Paper: PMC12277270
Source: Rummagene, which extracts columns of genes from supplementary tables. Genes are given as human symbols even where the study used another organism, and not in the table's order.

Column: fbioe-13-1618575.nxml-TABLE_2-Gene_name
Genes (17): BCL2 EGFR ESR1 ESR2 GSK3B HIF1A IL10 IL1B IL6 INS MAPK1 PPARG PPARGC1A PTGS2 RELA TNF TP53

Column: Table1.docx-0-Gene_name
Genes (15): ADRA2A AKT1 BAX BCL2L1 CHRM1 CHRM3 EIF6 ESR1 GSTP1 IL2 IL4 KDR OPRM1 TOP1 TPI1

Column: Table1.docx-0-Gene_name_1
Genes (15): ADH1A ADRA1B CASP9 CHRM2 EP300 HIF1A INS MAPK14 MET MMP1 PLAU PTGS1 RXRG SERPINE1 TNF

Column: Table1.docx-0-Gene_name_2
Genes (15): ATP5F1B CASP3 CTSD ERBB2 F7 GSK3B HMOX1 IFNG KCNH2 LPL MMP2 PCNA PGR RXRA TP53

Column: Table1.docx-0-Gene_name_3
Genes (15): ACACA ACHE ADRB1 BCHE CHRM5 HSD3B2 IGF1R MMP9 NCOA2 NFE2L2 NOS2 NR3C2 PPARA RHO SLC2A4

Column: Table1.docx-0-Gene_name_4
Genes (15): ADRA1A ADRA2C AR CD40LG HP IL10 IL6 INSR MAPK1 NCOA1 PPARG PTGER3 RELA SLC6A2 TRPM2

Column: Table1.docx-0-Gene_name_5; Table1.docx-0-Gene_name_6
Genes (14): ADH1C ADRA2B ADRB2 BIRC5 GABRA1 GOT1 ICAM1 IL1B NFKBIA PCYT1A PDHX SCN5A SLC6A4 XDH

Column: Table1.docx-0-PTGS2
Genes (14): ADRA1D APOB BCL2 CDKN1A CXCL8 DUOX2 EGFR ESR2 GOT2 LTA4H ODC1 PPARGC1A PYGM TRPV1

Column: Table1.docx-4-name; Table1.docx-4-shared_name
Genes (103): ACACA ACHE ADH1A ADH1C ADRA1A ADRA1B ADRA1D ADRA2A ADRA2B ADRB1 ADRB2 AKT1 APOB AR ATP5F1B BAX BCHE BCL2 BCL2L1 BIRC5 CASP3 CASP9 CD40LG CDKN1A CHRM1 CHRM2 CHRM3 CHRM5 CTSD CXCL8 DUOX2 EGFR EIF6 EP300 ERBB2 ESR1 ESR2 F7 GABRA1 GOT1 GOT2 GSK3B GSTP1 HIF1A HMOX1 HP HSD3B2 ICAM1 IFNG IGF1R IL10 IL1B IL2 IL4 IL6 INS INSR KCNH2 KDR LPL LTA4H MAPK1 MAPK14 MET MMP1 MMP2 MMP9 NCOA1 NCOA2 NFE2L2 NFKBIA NOS2 NR3C2 ODC1 OPRM1 PCNA PCYT1A PDHX PGR PLAU PPARA PPARG PPARGC1A PTGER3 PTGS1 PTGS2 PYGM RELA RHO RXRA RXRG SCN5A SERPINE1 SLC2A4 SLC6A2 SLC6A4 TNF TOP1 TP53 TPI1 TRPM2 TRPV1 XDH
